Gene lists read by software from the paper's tables and supplementary files (Rummagene). Names were converted to human gene symbols, whatever the organism studied; row order is not kept.

Genes (37): BMP4 CD248 CLDN18 CLIC5 CRIP3 CRTAC1 CYP4B1 EYA1 FGF7 FGF8 FOXG1 FOXN1 GKN2 GRHL3 HOXA3 HOXC13 HSD17B6 IL22 IL6 IL7 IRF6 ISL1 LIF LRRK2 NOTCH3 OSM PAX1 PAX9 PEBP4 PLA2G1B SFTPC SUSD2 TBX2 VEPH1 WNT4 WNT5A WNT5B
Column: molce-38-6-548.pdf-2-analyses

Paper: PMC4469913
